Source: Rummagene, which extracts columns of genes from supplementary tables. Genes are given as human symbols even where the study used another organism, and not in the table's order.

Genes (222): AANAT, ABCB1, ABCC1, ABCC2, ABCC3, ABCC4, ABCG2, ACE, ADGRL3, ADRA1A, ADRA1B, ADRA2A, ADRA2B, ADRA2C, ADRB2, AGAP1, AKR1C3, AKT1, ALDH1A1, ALK, AMH, ANXA1, APOA1, APOE, AQP9, AR, ATXN2, BAG6, BDNF, BGLAP, CACNG2, CAV1, CBX1, CCL2, CELF4, CERKL, CES1, CETP, CGA, CHAT, CHRM1, CHRM2, CHRM3, CHRM4, CHRM5, CNR1, CNTF, COMT, CRHR1, CXCL10, CYP1A1, CYP1A2, CYP1B1, CYP2A6, CYP2B6, CYP2C19, CYP2C8, CYP2C9, CYP2D6, CYP2E1, CYP3A4, CYP3A43, CYP3A5, DBH, DDIT4, DRD1, DRD2, DRD3, DRD4, EDN1, EHMT2, EIF2AK4, EPHX1, EPM2A, ESR1, ESR2, ESRRA, FAS, FASN, FCER2, FCHSD1, FGF2, FKBP5, GAL, GALR1, GGT1, GHRL, GLCCI1, GMNN, GPER1, GRID2, GRIK2, GRIK4, GRIN2B, GRM3, GRM7, GSK3B, H2AX, HLA-A, HLA-B, HLA-DQB1, HLA-DRB1, HMGCR, HNF4A, HRH1, HSD17B10, HSPA1A, HSPA1L, HTR1A, HTR1B, HTR2A, HTR2C, HTR3A, HTR4, HTR6, HTR7, HTT, IGF2, KAT2A, KCNH2, LCAT, LEP, LIPC, LRP1B, LTA, MDGA2, MICA, MLN, MSANTD1, MTHFR, MTOR, MYO9B, NEFM, NFE2L2, NFIB, NOS1, NOS2, NPAS3, NPC1, NPPC, NR1I2, NR1I3, NR3C1, NRG3, NTF3, NTS, NUBPL, OPRD1, OPRM1, OXTR, POU5F1, PPA2, PPARG, PPP1R1B, PRL, PROC, PROS1, PRRC2A, PSMD14, PSORS1C1, RAB9A, RABEP1, RALBP1, RECQL, REEP5, RGS4, RORC, RPTOR, RXRA, SCN10A, SCN11A, SCN1A, SCN2A, SCN3A, SCN4A, SCN5A, SCN7A, SCN8A, SCN9A, SERPINA6, SERPINC1, SERPINE1, SH2B1, SLC1A1, SLC2A4, SLC6A2, SLC6A4, SLC7A11, SLCO1A2, SLCO1B1, SOAT1, SRP19, TACR1, TARDBP, TARP, TCL1A, TDP1, TEK, TGFB1, TJP1, TMEFF2, TNF, TNFRSF11A, TNFRSF11B, TNFRSF1B, TNIK, TP53, TPH2, TSHR, TYMS, UGT1A1, UGT1A10, UGT1A3, UGT1A5, UGT1A6, UGT1A7, UGT1A8, UGT1A9, UGT2B7, USP9Y, VDR, XK
Column: mmc12.xlsx-Sheet_1-Data_S11_Integration_of_evidence_for_reversers_mimicker_targets

Paper: PMC12648111 (part 3 of 3)
